Paper: PMC11619156
Source: Rummagene, which extracts columns of genes from supplementary tables. Genes are given as human symbols even where the study used another organism, and not in the table's order.

Column: JCMM-28-e70261-s001.xlsx-SFPQ-WT_DEG-gene_id
Genes (468): PCDHA10, TBC1D32, USP45, PSMB3, NOP56, RBM10, LOC102724023, ZYX, CREB3L2, AMDHD1, UBN2, C19orf47, GAL3ST1, NEFL, FNIP2, GARS1, FJX1, SRGAP2B, PHOX2A, LGALS1, PIK3R1, BASP1, ATP5MK, BRAF, RPS17, PA2G4, MYO10, ZNF503, LETMD1, ZNF426, ZNF33B, TONSL, HLX, OPRM1, CREBRF, AKT1S1, TLCD5, THAP11, LRRC39, IGF1R, TMSB15B, TRIB1, YBX1, ODC1, PHGDH, FTH1, MACROD1, ALYREF, ENTREP3, ZNRD2, HP1BP3, SMN1, TMEM109, COMMD6, ACAP2, LPCAT1, NACC1, NQO1, VCL, UBE2L3, YIPF4, SLC35A3, GAP43, CCDC146, NUP58, TMEM230, GDF15, GABRA3, SCAND1, RCC1, HOXC5, CNN2, LGR5, PLK1, RPL34, RUVBL2, BPNT2, SSH2, NTAQ1, PPP5C, PSMD14, ZNF385A, MAP1LC3A, SNX13, SMN2, ABL2, ADAMTS4, SLC25A38, TNNT2, RHBG, DPF1, ABHD17C, MTA2, PTPN4, ZNF619, ODAM, ANKRD54, CLK1, LYPD6B, IRS2, KRT7, GSTP1, NOTCH1, CENPB, SFPQ, VAT1, RAD21, FAM53C, FLT1, CCT3, TMEM123, NFYA, ATF3, HLA-B, GRIA2, LSM10, CNTFR, RTBDN, TOMM40, H4C9, TIMM10B, MTURN, ZNF506, PHF23, XRN1, HSPBAP1, LRGUK, ALCAM, FAM86B1, SRA1, VPS26A, RAC3, ZBTB41, NAPB, ARL4C, TUBB1, P4HB, C5orf63, GCLM, NPIPB9, CAD, SLC4A5, ZBED8L, MAGEA3, RHOB, DUSP4, LDAF1, CSF1, GARNL3, SUPT20HL1, CPNE3, FAM171A2, CHAC1, PIK3C3, PLXNA4, MSANTD2, SNCB, DMAC1, CFAP44, IAH1, SMARCA4, B4GALT3, DENND4A, SBNO2, KLHL24, FAT1, ARL10, DDB2, KANSL1, GTF2H2, ZFP30, S1PR3, GPX3, CDKN1A, GATA1, SEH1L, HK2, EIF4G1, PLEKHA6, APRT, DDX39A, TRIM13, EIF4EBP1, INSM2, EPHA2, PAF1, PPP1R14A, NAGLU, POLR2K, PTGES2, CDC25A, RNF26, THSD4, COL1A1, CLN5, RNF170, CLU, RIMOC1, PDZD2, DNHD1, CHCHD10, PMAIP1, COX5A, RAMP1, FEN1, NAT16, KDM1B, FASN, UQCRH, RUFY2, GRK5, MAPKAPK2, MAP7D1, RPL26L1, ZNG1C, PHLDB2, CCNB1, ATP5F1D, AGAP5, ST3GAL1, RNMT, NAV2, FBXL2, SPHK2, KALRN, FBXW5, HES6, SLIT3, TULP4, RBMS3, MIDN, ANXA6, IL10RB, GRK3, RAB40B, TPI1, ANKRD11, SNN, ADRA2A, NME4, CLSTN2, FRS2, PIR, CDC20, MRPS34, SESN2, TSC22D1, PRMT2IP, KCP, DKK2, LYRM7, CRACD, MARS1, MDK, ENOX1, TACO1, SNRPN, TMEM115, TCP11L1, DAB2IP, ZNF789, SESN1, KIF20A, JUN, CNOT7, SNCG, HAND1, BNIP3L, HEBP1, NPIPB11, NEFH, COL4A2, TUBB4B, ZNF160, REPIN1, FN1, SLC3A2, FNTA, PRR19, TWF2, TXNDC16, SULF2, TKT, TLX3, CEP350, MMP28, VARS1, PLXNB2, NICOL1, XPO6, RANBP1, PHYHIPL, JMJD1C, PTMS, EPHB4, SLC61A1, MRPL48, MANEA, PLCB4, TIAM2, HEATR4, LZTS1, MARF1, ACTA2, ZCCHC10, TLN2, SLIRP, SNAP91, ZNF780B, ANAPC15, MCAM, RSRP1, SIPA1L2, ITGAV, TROAP, MFAP3, C2CD5, ATXN3, MED16, EPG5, DYNLT3, IGFBP5, GDF11, YARS1, GPR63, CCDC117, RPS27L, DPCD, PLCD1, MAP3K1, SPATA25, SLC25A36, APAF1, ETV5, NUP43, CEP44, LPGAT1, HNRNPA2B1, G6PD, BTG2, NHLRC3, RNPC3, TRAF5, AEN, NRCAM, DPF2, SNAPC4, VDAC1, TLCD4, PDLIM7, LONP1, HMGA1, SH3PXD2B, DRC1, TMSB15C, RAB33B, TRAPPC6B, SFT2D1, COX17, ZNF689, SZRD1, TRIM38, DDX49, SAXO3, PRDM8, FAM177A1, FBXL20, EHHADH, C1orf21, FZD1, CARS1, ANKRD36C, MAP1A, HPS1, SCART1, ATF4, SMIM11, SLC13A4, EGLN1, ZFC3H1, PLEKHO1, PSMB5, LANCL1, PRDX1, NDUFA6, HSPB1, TIA1, EPAS1, RIMBP2, CAMK2D, CORO1C, DBT, TRDMT1, PPDPF, ATP5F1E, H2BC11, ARHGEF3, ANP32A, CHCHD2, UCHL1, FHL2, FLNA, DPP3, COX6B1, ADM, RHOC, CCDC78, TPM1, RPP25, CCDC97, LRRC59, DBN1, BRWD1, SPOCK1, NOTCH3, PEF1, PGD, TMEM255A, NHSL3, MTUS1, FTL, MMP16, EIF4A1, LMNA, CCNG2, HNRNPC, ZC3H18, ENO1, RPS6KA5, C19orf53, DPYSL5, SPRY1, ZNF169, RSU1, PRTG, MRC2, PPP1R14B, MTMR11, CDK5, TEDC2, GADD45G, RHOG, NOP10, PDE3A, TLCD4-RWDD3, ACTG1, NFE2L1, UBE2C, FLNC, IGFBP4, TTC14, PPP1R16B, PREB, ST3GAL6, AATF, PDAP1, UBE2W, JPT1, RET, UBE2QL1, MSRB3, LAMA5, FRA10AC1, GPC1, HAS2, XPR1, PHKG1, MRFAP1

Column: JCMM-28-e70261-s001.xlsx-SFPQ-WT_DEG-gene_name
Genes (464): HK2, YARS1, CCNG2, LSM10, ACAP2, HSPB1, PHOX2A, PIK3C3, FLNA, NAGLU, MTURN, DAB2IP, HMGA1, LMNA, COX5A, TONSL, TSC22D1, ACTA2, AKT1S1, LONP1, TLCD4, SMIM11, RHOG, PHGDH, PPP5C, EPHA2, LANCL1, CCNB1, FAM86B1, FLNC, PMAIP1, RBM10, TUBB4B, NUP58, ODC1, COL1A1, FBXL2, P4HB, AMDHD1, SBNO2, KIF20A, ADAMTS4, C5orf63, SLIRP, GDF11, MRC2, SSH2, COMMD6, TRAF5, MAP7D1, LAMA5, PA2G4, SRA1, RAC3, ZNF619, PLEKHO1, SESN1, RUFY2, ANP32A, PPP1R16B, SMARCA4, TRIB1, EGLN1, ARHGEF3, HSPBAP1, GPX3, MTA2, MAPKAPK2, PHLDB2, G6PD, GDF15, SFT2D1, RET, EHHADH, S1PR3, LETMD1, EPG5, H2BC11, CFAP44, TNNT2, ZNRD2, UBE2QL1, SNAP91, SEH1L, DDB2, CLSTN2, RNPC3, CDK5, UBE2L3, SMN2, PHKG1, GTF2H2, RAB40B, PLCB4, UBN2, MACROD1, ATF4, NPIPB11, CPNE3, ATP5F1D, USP45, ANXA6, TACO1, PTPN4, SPOCK1, ATXN3, PRMT2IP, PRDM8, FTL, RPS27L, CNOT7, IGFBP5, CLK1, NDUFA6, EPAS1, TIAM2, NUP43, ALCAM, GATA1, ST3GAL6, RBMS3, MED16, REPIN1, TLCD5, LOC102724023, HLX, NHLRC3, EIF4EBP1, ENOX1, PPP1R14B, PREB, FAM171A2, TMSB15B, SLC25A38, SLC35A3, GAL3ST1, NAV2, ZNF780B, CAMK2D, INSM2, MANEA, ACTG1, BRAF, SNCG, NTAQ1, LGALS1, FNIP2, VCL, NQO1, PDAP1, CDC20, NFYA, NOP56, LYRM7, RCC1, POLR2K, CAD, TRAPPC6B, HEATR4, NOTCH1, TPM1, UBE2W, RAB33B, CDKN1A, SLC25A36, C19orf47, CCDC97, SLC13A4, PDZD2, KANSL1, SNCB, RPP25, NOP10, MRPL48, SNX13, CREBRF, PDE3A, PRDX1, JPT1, ODAM, NAPB, ABHD17C, PCDHA10, H4C9, ENTREP3, PIK3R1, PGD, LGR5, CNTFR, DMAC1, TPI1, CEP44, TMEM115, RNF170, ANKRD11, ZNF426, MAGEA3, NOTCH3, MFAP3, VAT1, ATP5MK, SPHK2, PRTG, CCDC146, DRC1, RHBG, RTBDN, FRS2, UBE2C, IAH1, COX17, COX6B1, PLXNA4, RPL26L1, FEN1, TCP11L1, ANKRD36C, IGFBP4, RPS17, IL10RB, CCDC117, DBT, MCAM, CSF1, LRRC39, SESN2, YBX1, C2CD5, BPNT2, BRWD1, DNHD1, BTG2, SMN1, PDLIM7, MRPS34, RHOB, NHSL3, DPCD, NME4, ZNF689, VARS1, CHAC1, ST3GAL1, CENPB, SPATA25, GADD45G, RHOC, MSRB3, PSMD14, TUBB1, ETV5, KALRN, SCAND1, FHL2, FZD1, RSRP1, SNAPC4, TLCD4-RWDD3, SLC61A1, HAS2, CNN2, HEBP1, SCART1, ABL2, KRT7, SNN, PIR, AEN, ATP5F1E, ENO1, APAF1, MAP1A, ZNF506, HES6, NEFL, FBXW5, GAP43, PLK1, ZYX, FN1, DDX49, PRR19, ZC3H18, ARL10, ADM, NFE2L1, FBXL20, MARF1, SLC3A2, RAD21, CHCHD2, RNF26, DUSP4, MTMR11, SOD2, TMEM255A, GRK5, GSTP1, LRGUK, LPGAT1, LYPD6B, GPC1, CDC25A, ZNF169, IGF1R, ZNF385A, RANBP1, PLXNB2, LDAF1, CORO1C, HAND1, DENND4A, ZBED8L, PHYHIPL, TMEM109, ZNF503, FTH1, GCLM, NPIPB9, MMP28, TBC1D32, TTC14, HP1BP3, CLU, CHCHD10, SLIT3, NICOL1, ANAPC15, RPL34, LRRC59, PLEKHA6, TRIM13, CARS1, ATF3, C19orf53, SRGAP2B, ITGAV, TWF2, ARL4C, TIA1, TROAP, FAM53C, DPP3, GRIA2, FAT1, SUPT20HL1, PPDPF, TXNDC16, TRIM38, EPHB4, GARNL3, C1orf21, EIF4A1, RSU1, RIMOC1, CCDC78, LPCAT1, HPS1, DYNLT3, TEDC2, LZTS1, TLN2, ANKRD54, SH3PXD2B, GPR63, TKT, CCT3, COL4A2, ZBTB41, ZNF160, XPR1, CLN5, AGAP5, DBN1, MAP1LC3A, FJX1, GABRA3, ZNF789, THSD4, XRN1, EIF4G1, MIDN, THAP11, MAP3K1, NRCAM, VDAC1, MDK, VPS26A, MRFAP1, GRK3, RUVBL2, CEP350, RAMP1, SZRD1, NACC1, PPP1R14A, PHF23, SLC4A5, ZFP30, PTMS, PSMB5, FLT1, FAM177A1, PSMB3, KDM1B, NEFH, DPF1, HLA-B, UCHL1, ZNF33B, SULF2, B4GALT3, FNTA, TRDMT1, TMEM230, PTGES2, PLCD1, MTUS1, ZFC3H1, SIPA1L2, DKK2, MMP16, AATF, MSANTD2, UQCRH, CREB3L2, SFPQ, KLHL24, TOMM40, OPRM1, DDX39A, ADRA2A, JUN, SNRPN, HOXC5, FASN, PAF1, SPRY1, APRT, BASP1, HNRNPA2B1, PEF1, TMEM123, TIMM10B, TLX3, IRS2, CRACD, MYO10, JMJD1C, KCP, ZCCHC10, DPYSL5, ALYREF, NAT16, RNMT, XPO6, YIPF4, FRA10AC1, RPS6KA5, HNRNPC, TULP4, BNIP3L, RIMBP2, DPF2

Column: JCMM-28-e70261-s001.xlsx-SFPQ_701-707_DEG-gene_id
Genes (312): MAP7D1, OGFR, MUS81, ANKRD28, GIPC3, ELOA2, EIF3H, SMIM11, IL17D, TMEM256, NUCB2, TERT, TMPPE, NAB2, LDLR, RPL34, TLCD1, MYDGF, SENP3, SLC66A2, BBC3, SIPA1, MIER2, IER5L, KMT5C, SMPDL3B, NT5C, NCOA1, MFSD1, TEX10, COL27A1, KCNIP2, UBE2E1, GOLGA5, GALNT1, FZD8, IRX6, PWWP3A, DNAJA4, ERP44, RPL36A, FN1, SEMA4C, PFKFB3, CDH18, FBXO10, RBM15, STS, PPP2R5C, PGAM5, DCN, ZMPSTE24, UBE2S, NCSTN, LMNB2, SYP, MANSC1, PPP1R27, EMILIN1, HACD4, SCG3, KIF18B, KLF10, ZNF511, SPACA6, RPS27, EHHADH, MMP17, ZBTB7A, RPP25L, SH2B1, CSNK1D, LRRC45, EIF3E, NAA10, ARHGAP33, TMOD3, SRF, OVOL3, SNRPB2, RAPSN, NAPRT, CEP170B, TADA1, PSENEN, CDKN2A, ZBTB32, ZBTB3, SCHIP1, TAB2, DNAJB2, PRELID3B, FGF14, INAVA, PMP22, HOOK2, SLC25A10, BCL9L, PSEN1, RPL21, ZNF324, ARL4A, PPP1R9B, KDM3A, SLC38A2, TMEM52, XRCC3, ESRRA, INO80E, RBM12B, LTF, RABGEF1, ZNF185, PYROXD2, MRPL34, PPARGC1B, TTLL13, ARHGAP36, PHF24, MAZ, ATF7IP2, FBXL19, KLHL26, LOC102724560, FAAP20, NCKIPSD, TBC1D10A, RBMXL2, ESS2, TAF10, EMC9, PANK4, APH1B, DISP1, DBI, COL2A1, ETFB, TSC22D4, ZNF646, ASAH2, POTEF, MEMO1, REX1BD, LFNG, MBIP, CDK10, GPC2, KLF11, NLRP1, ZNF696, TIMM13, ZFP36, PIF1, SAPCD2, ZNG1E, P3H3, CYP51A1, FADD, LRP11, ZC3H4, RRS1, EVA1B, GPS2, RRAGD, CCNI, RPN2, MPG, MRPS35, NEDD4, ZNG1C, LHX9, FOXO6, TNRC18, VASP, TMED9, CHLSN, GNA14, POTEE, CNPY3, CLN6, ALKBH4, NUDT3, ODAM, SIGLEC15, KLHL10, CLK3, OXCT2, ETV3, CCDC85B, ZNF587B, IRF3, NDUFC2, PYCR1, SFPQ, MAP2K7, ZNF391, SSNA1, DOHH, CCS, RSRP1, REEP4, CUBN, RPS23, D2HGDH, ANKRD46, ZBTB12, MMP21, HIPK3, COMMD10, GIGYF1, OTUD4, CBX8, TRIM52, MAFK, MEX3D, MRPL1, DYDC2, MSX1, STUB1, SERF1B, SUMF2, SRSF9, HDAC4, YJU2B, CASZ1, GPR63, KCNMB4, ARRDC3, MRPL52, SRGAP2B, CALY, TNFRSF12A, C5orf15, JOSD2, GAB1, COL4A2, MGAT3, LSS, TPT1, LHFPL6, SEPTIN5, MORN1, TEDC1, LOC122526780, REXO1, KLHDC4, CUL4B, ATP5IF1, FIGNL2, CPNE3, RAB40C, CCDC181, MSI1, ZNF74, PRKRIP1, GM2A, SPPL2A, ATG101, RPL4, CCDC137, RAD17, ENOX2, SEMA4F, TLCD4-RWDD3, PYCR2, GFER, RNF2, RPS4X, SMIM10L2B, A2M, ZNF775, BAD, C7, RIMKLA, CNPY4, CERCAM, ZIC4, SLC27A3, COMMD7, TMSB15B, CYREN, MBLAC1, ANKMY2, ARHGAP26, DNAJC14, POLM, COP1, MRPL24, PROCA1, ASIP, SYT1, AGGF1, TRADD, BCL7C, ST8SIA3, CCDC9B, CYC1, ZHX1, AKIP1, ZNF789, RCOR2, H2AC21, UBC, CEND1, NACC1, TRPC3, ASPHD1, NDUFA1, EIF3L, RPL23, NUDT22, KIAA0825

Column: JCMM-28-e70261-s001.xlsx-SFPQ_701-707_DEG-gene_name
Genes (319): RBMXL2, ELOA2, HIPK3, MT-CYB, LMNB2, NUDT22, GPR75-ASB3, D2HGDH, MT-CO2, DNAJA4, MANSC1, C5orf15, BAD, TSC22D4, XRCC3, MBIP, KLHDC4, ZNF391, KLF11, MRPS35, RNF2, ZMPSTE24, IRX6, TMPPE, GM2A, ASAH2, TLCD1, COMMD7, CERCAM, TNFRSF12A, MRPL52, ZBTB7A, KCNIP2, ZNF789, FADD, RPL34, ZFP36, TMEM256, PSEN1, MRPL34, SEPTIN5, COL2A1, STS, MEF2B, MEX3D, CYC1, COL4A2, TADA1, PHF24, EIF3L, EHHADH, SPACA6, GNA14, SFPQ, YJU2B, RAPSN, JOSD2, MRPL1, GIPC3, IRF3, INO80E, ARHGAP26, FOXO6, ZIC4, TBC1D7, POTEF, HDAC4, RRAGD, NAPRT, OGFR, NACC1, HACD4, RPP25L, KIF18B, ERP44, P3H3, NAA10, TRADD, MORN1, ZNF324, UBE2E1, DOHH, FGF14, RPL36A, PYCR1, NCOA1, ATG101, MIER2, ZBTB12, EIF3E, TPT1, STUB1, BBC3, CLK3, GALNT1, TMEM52, SAPCD2, RAB40C, ZHX1, ZNF696, SEMA4F, C7, GIGYF1, MAP7D1, REX1BD, KIAA0825, RIMKLA, INAVA, ETV3, TAB2, RPN2, LDLR, NEDD4, ANKRD46, SMPDL3B, GPR63, ANKMY2, EMILIN1, ZC3H4, EVA1B, ARL4A, SRSF9, SSNA1, MSI1, NT5C, OTUD4, LRP11, SH2B1, ARHGAP36, BCL9L, HOOK2, MAP2K7, CCDC85B, SUMF2, MMP21, KLF10, MBLAC1, NDUFC2, LHX9, UBC, POLM, KLHL26, EIF3H, MT-ND2, ATF7IP2, PYROXD2, SCG3, PGAM5, IER5L, POTEE, ESRRA, CUBN, MEMO1, NUCB2, PRKRIP1, ASIP, PYCR2, SENP3, RAD17, TTLL13, TEDC1, DNAJB2, SLC66A2, ETFB, PROCA1, TRPC3, PPP1R27, MT-ND1, PMP22, CCDC9B, ZNF74, NDUFA1, DCN, ZNG1E, CCS, TERT, SCHIP1, ZNF587B, MUS81, LSS, CSNK1D, LFNG, CCNI, REXO1, DNAJC14, MT-CO3, FBXO10, MT-ND4, KLHL10, CCDC181, NCKIPSD, SPPL2A, SLC38A2, ZBTB3, CUL4B, RBM12B, CNPY3, SYP, FIGNL2, OXCT2, CYREN, IL17D, MGAT3, RPS4X, PPP2R5C, RCOR2, PSENEN, ZNF185, RABGEF1, REEP4, NAB2, ESS2, KCNMB4, H2AC21, CEND1, AGGF1, SERF1B, ST8SIA3, GFER, SYT1, ODAM, ASPHD1, OVOL3, KMT5C, SIGLEC15, EMC9, LTF, TRIM52, MAZ, CLN6, DISP1, APH1B, TLCD4-RWDD3, SEMA4C, UBE2S, FAAP20, ATP5IF1, PFKFB3, RPL21, TMED9, KDM3A, RBM15, ARHGAP33, COMMD10, TNRC18, MT-CO1, DYDC2, ALKBH4, CEP170B, RRS1, GOLGA5, CALY, SRF, CHLSN, TAF10, ARRDC3, CCDC137, CDK10, PANK4, ZNF511, BCL7C, RPS23, GPC2, PRELID3B, NCSTN, MRPL24, FZD8, ANKRD28, PPP1R9B, PPARGC1B, VASP, SLC25A10, CNPY4, ZNF646, SIPA1, CDH18, SMIM10L2B, CASZ1, SMIM11, TMSB15B, RPL23, LHFPL6, CPNE3, A2M, ENOX2, TBC1D10A, ZBTB32, SRGAP2B, TIMM13, GAB1, CBX8, FN1, COL27A1, AKIP1, CYP51A1, MYDGF, TEX10, NLRP1, LRRC45, RPL4, ZNF775, DBI, SLC27A3, TMOD3, RPS27, GPS2, NUDT3, MFSD1, RSRP1, PIF1, MAFK, MMP17, CDKN2A, SNRPB2, MT-ATP6, MSX1, FBXL19, MPG, COP1

Column: JCMM-28-e70261-s006.xlsx-A3SS-GeneID; JCMM-28-e70261-s006.xlsx-A3SS-geneSymbol
Genes (21): STRIP1, ZNF711, ZIM2, ZNF419, U2AF1L4, VWCE, MAGIX, DNAAF3, GPHRB, AHDC1, TKT, MLX, ATP11A, S100A13, ZNF227, MECR, PHF21A, SYNE3, HECW2, CCDC136, CLK4

Column: JCMM-28-e70261-s006.xlsx-A5SS-GeneID; JCMM-28-e70261-s006.xlsx-A5SS-geneSymbol
Genes (14): NPIPB5, PBX4, DPAGT1, ZNF202, LDAH, SCAP, ZNF827, PHB1, ARHGAP26, SCN3A, ARHGEF40, ANKRD42, TMEM266, ATP13A2

Column: JCMM-28-e70261-s006.xlsx-MXE-GeneID; JCMM-28-e70261-s006.xlsx-MXE-geneSymbol
Genes (11): SPATS2L, STAC, KCNT2, DHRS4L2, GIT2, OTUD7A, SLCO1A2, ZNF83, SLMAP, NBPF12, PCSK6

Column: JCMM-28-e70261-s006.xlsx-RI-GeneID; JCMM-28-e70261-s006.xlsx-RI-geneSymbol
Genes (17): CCDC33, B3GAT1, ATPAF2, DRG2, ALS2CL, FKRP, ATP7B, ZGPAT, PPP2R2B, VPS28, BOC, CYP4V2, CACNB4, HAX1, IL32, APEX1, IFT140

Column: JCMM-28-e70261-s006.xlsx-SE-GeneID; JCMM-28-e70261-s006.xlsx-SE-geneSymbol
Genes (94): SMUG1, MESD, RAMP2, GPRASP3, PSMB3, TLE4, LIPT1, GIN1, NRCAM, GIGYF2, DENND10, ZNF789, ALG8, STAC, FAM47E, SPG21, TASOR2, SLC30A6, CUX1, ZNF707, ZNF419, SFXN4, SAMD4B, CCHCR1, PSME3IP1, GRIN1, AP2M1, NT5C1A, TRMO, STRN3, WWP2, SPAG6, UBXN11, TACC2, MFAP3L, SRGAP3, GBA1, CEP126, HFM1, MIOS, PTPN20, GDPD5, PPM1A, TRAF3, SLC39A11, ABCB8, LMBR1, SF3B1, ZNF239, ATP5F1A, ZNF655, SLC29A2, NDRG4, UPP1, UNC119, CCDC92, AHI1, POU6F1, ZNF664, SLMAP, TANC2, LINGO1, PPFIBP1, KCNQ3, F3, MAPK10, P2RX4, NIPA2, ZNF177, NSD2, ZNF711, SPECC1, ETFA, ZNF536, ZNF468, TRIM26, ZNF620, CFAP44, INIP, ASAH2B, TVP23C-CDRT4, GATAD2A, PIGB, BCAS3, TMEM143, GGA1, COPB2, FAM151B, PAK3, RUNX1T1, KLC1, GPR137C, ZIK1, LRRC37B

Column: JCMM-28-e70261-s005.xlsx-A3SS-GeneID; JCMM-28-e70261-s005.xlsx-A3SS-geneSymbol
Genes (17): JMJD6, EIF2B5, NR2C1, STOML1, YPEL1, ATP7B, DENND6B, U2AF1L4, DLG1, STIL, CLMB, MEF2C, ATP11A, WHR1, L3MBTL1, DENND4A, ELP4

Column: JCMM-28-e70261-s005.xlsx-A5SS-GeneID; JCMM-28-e70261-s005.xlsx-A5SS-geneSymbol
Genes (16): RSRC1, FAHD2A, RPP25L, TACC1, ZBED11, FUZ, RTN2, ZCWPW1, CDK20, DECR2, BTN2A2, ECT2, UQCRH, TTC31, ZNF266, L2HGDH

Column: JCMM-28-e70261-s005.xlsx-MXE-GeneID; JCMM-28-e70261-s005.xlsx-MXE-geneSymbol
Genes (7): NDUFS1, GK, PCSK6, DCLRE1C, SLCO1A2, MALT1, STAU1

Column: JCMM-28-e70261-s005.xlsx-RI-GeneID; JCMM-28-e70261-s005.xlsx-RI-geneSymbol
Genes (15): ANKRD54, SCLY, AKR1C2, GNB3, SEPTIN4, DRG2, IFT88, TRAPPC6B, DHRS1, CCNDBP1, CAPN12, LGALS9, U2AF1L4, B3GAT1, VPS28

Column: JCMM-28-e70261-s005.xlsx-SE-GeneID; JCMM-28-e70261-s005.xlsx-SE-geneSymbol
Genes (98): ANKRD36B, MIOS, ATP7B, LRRC23, ATP5F1A, PHACTR4, MTMR3, SMUG1, ATP11C, CTTN, ZC3H11A, CCDC186, HAUS2, MANBAL, GRIN1, NUTF2, ASAH2B, STAC, ADGRL2, SFI1, PLEKHA8, TVP23C-CDRT4, PARPBP, HDDC3, CHN1, UNC79, ANK3, CENPA, RANBP3, SPECC1, PPM1A, KCNQ3, ANKRD13C, ZNF536, U2AF1L4, SETDB2, ZNF320, USP54, DNM1, PIGF, KSR1, FAM13A, CADM2, DAG1, SAMD4B, POLQ, EVA1A, DZIP1L, TCF7L2, TLE4, TOP6BL, ZNF497, RGL3, ZNF615, ESRRG, MOK, METTL23, FAM86B1, GPR161, CATSPER2, COPB2, NCALD, CLHC1, ANK2, SLC47A1, SMG7, GNPDA1, MRPL55, POU6F1, GPSM2, GRID2IP, ZNF516, MFAP3L, ADAMTS13, PATJ, HPCAL1, PAK3, GUK1, ZNF518B, RREB1, SYT14, CERS4, RBMS3, ATP9B, FAHD2A, NAB1, PPFIBP1, KCNAB2, TRIM26, ZNF84, TANC2, MYL12A, MROH6, CFAP44, POFUT2, CDK20, SPMIP4, MFGE8

Column: JCMM-28-e70261-s004.pdf-2-Gene
Genes (8): TCF7L2, SFPQ, SMG7, PPM1A, ZC3H11A, RSRC1, NUTF2, U2AF1L4
